Paper: PMC11519107
Source: Rummagene, which extracts columns of genes from supplementary tables. Genes are given as human symbols even where the study used another organism, and not in the table's order.

Column: 12265_2024_Article_10520.nxml-Table_1-GWASs_reporting_genes_associated_with_heart_failure
Genes (99): ABCG5 ABHD17C ABHD5 ABO ACTN1 ACTN2 ADAMTS7 ALDH2 AOPEP ASXL3 ATP1B1 ATXN2 BACH1 BAG3 BAZ1A BPTF CACNB2 CAMK2D CAMK2G CAND2 CASZ1 CCDC178 CDK6 CDKN1A CDKN2B CDKN2C CELSR2 CHMP3 CMIP COL4A1 CORO1A COX7C CXXC5 DMRTA2 E2F6 ERBB2 EXOSC9 FAM133B FLNC FOXJ3 FTO FUBP1 GALNT8 GNPDA2 GTF2I GTF2IRD1 HDGFL1 HECTD4 HIC1 HLF HSD17B12 IGFBP7 IRAK1BP1 KCNIP4 KLF12 KLHL3 KLHL31 LPA LPL MAP3K7CL NAF1 NBEAL1 NFAT5 NFIA NPC1 NR3C1 OR2A2 ORC5 PFDN1 PITX2 PLPP3 PMAIP1 POFUT4 POM121C PSRC1 RBM27 RFX4 RSPO3 SGO2 SH2B3 SLC4A7 SLC6A6 SMG6 SNRPC SRR STRN SURF6 SYNPO2L TMEM18 TNKS TTC39A TUBA3C USP36 WNT3 XRN2 YPEL2 ZFHX3 ZNF280A ZNF318

Column: 12265_2024_Article_10520.nxml-Table_2-Gene
Genes (8): ACTC1 MYBPC3 MYH7 MYL2 MYL3 TNNI3 TNNT2 TPM1

Column: 12265_2024_Article_10520.nxml-Table_3-Gene
Genes (12): BAG3 DES DSP FLNC LMNA MYH7 PLN RBM20 SCN5A TNNC1 TNNT2 TTN
